Paper: PMC7176856
Gene lists read by software from the paper's tables and supplementary files (Rummagene). Names were converted to human gene symbols, whatever the organism studied; row order is not kept.

Column: JCMM-24-4762.nxml--Gene_symbol
Caption: sites (IRES) and open reading frames (ORF), suggesting that they might code proteins (Table **1**)  DEcircRNAs with coding potentialSTXBP1EPB41L3SPTAN1NRXN3BDH1TUBGCP3SYNJ1ULK2GDAP2NTRK2UPF2SNX13OSBPL1ASETD2FAF1PDIA3ANK2FARSANCKAP1GSK3BLRRFIP1DTNAPOLR2BAGL
Genes (24): AGL, ANK2, BDH1, DTNA, EPB41L3, FAF1, FARSA, GDAP2, GSK3B, LRRFIP1, NCKAP1, NRXN3, NTRK2, OSBPL1A, PDIA3, POLR2B, SETD2, SNX13, SPTAN1, STXBP1, SYNJ1, TUBGCP3, ULK2, UPF2
